Source: Rummagene, which extracts columns of genes from supplementary tables. Genes are given as human symbols even where the study used another organism, and not in the table's order.

Genes (1229): AAMP, AARD, AARSD1, ABHD15, ABRAXAS1, ACLY, ACO2, ACOT12, ACTN1, ADAMTS9, ADAMTSL4, ADAP2, ADCY3, ADCY9, ADGRF3, ADO, ADORA1, ADRB1, ADSL, AFAP1L2, AHRR, AKAP12, AKAP7, AKAP9, AKTIP, ALKBH4, ALS2, ALS2CL, ANKIB1, ANKRD34A, ANKRD35, ANKRD54, ANKRD55, ANKS3, ANO9, ANP32E, ANXA13, AOC2, AOC3, AP1B1, AP1S1, AP2A2, AP4B1, APH1A, APOBEC3A, APOBEC3B, APOBEC3C, APOBEC3D, APOBEC3F, APOBEC3H, APOL2, AQP4, ARG2, ARHGAP18, ARHGAP24, ARHGDIB, ARID5B, ARL4D, ARL8B, ARMC3, ARMC6, ARPC2, ARRDC2, ASB4, ASCL2, ASCL5, ASF1B, ASH2L, ATAD2, ATAD5, ATE1, ATF4, ATF7IP, ATG10, ATMIN, ATP13A1, ATP2B4, ATP6V0A1, ATP6V1D, ATXN1, ATXN10, ATXN3, ATXN7, AZGP1, AZI2, B4GALNT4, BAG4, BAIAP2L2, BANP, BAZ1A, BCAS2, BCKDHB, BCL2L15, BCS1L, BECN1, BEST2, BET1L, BHLHE40, BLM, BMAL2, BMI1, BMP2, BOLA1, BORCS8, BORCS8-MEF2B, BRCA1, BRD9, BRME1, BRMS1L, BRSK2, BZW1, C11orf21, C12orf60, C16orf46, C16orf95, C17orf75, C19orf53, C1QTNF1, C1QTNF6, C21orf91, C22orf23, C22orf31, C3orf49, C5orf34, C6orf15, C8orf76, CA14, CABP7, CACNA1A, CACNA1I, CACNA1S, CADM4, CADPS, CALR, CAMSAP2, CANT1, CAP2, CAPNS2, CARD10, CARD14, CASD1, CASP10, CASP8, CATSPERT, CAVIN1, CBX2, CBX4, CBX6, CBX7, CBX8, CBY1, CC2D1A, CCDC117, CCDC12, CCDC134, CCDC170, CCDC196, CCDC200, CCDC25, CCDC40, CCDC91, CCN2, CCR1, CCR10, CCRL2, CD101, CD151, CD160, CD177, CD81, CDC42EP1, CDCA7L, CDCP1, CDHR5, CDIP1, CDK15, CDK17, CDK6, CDKN2A, CDKN2B, CDPF1, CDYL2, CELSR1, CEND1, CENPM, CENPN, CENPO, CEP170, CEP72, CERS1, CFLAR, CGGBP1, CHADL, CHD2, CHD9, CHEK2, CHGA, CHGB, CHID1, CHIT1, CHML, CHMP2B, CHST9, CIART, CIB1, CILP2, CIMAP1A, CKMT2, CLDN15, CLINT1, CLK1, CLMB, CLPTM1L, CMC1, CMC2, CNOT9, CNP, CNR2, CNTD1, CNTNAP1, COA3, COASY, COL26A1, COMMD3, COMMD3-BMI1, COMP, COPE, COPG2, COPRS, COPS4, COPS6, COQ2, CORO7, CORO7-PAM16, CPA2, CPA4, CPD, CPSF2, CRACR2B, CRADD, CRBN, CREBBP, CRIPTO, CRISPLD1, CRLF1, CRLF3, CRLS1, CRTC1, CRTC3, CSDC2, CSDE1, CSNK1E, CSRP1, CTSD, CTSK, CUX1, CXCR1, CXCR6, CYB5R3, CYBA, CYP2D6, CYP2D7, CYP51A1, DAND5, DCAF15, DCAF5, DCLRE1A, DCLRE1B, DCPH1, DCTN6, DDX17, DDX49, DEAF1, DENND2C, DERL1, DESI1, DHPS, DHX29, DHX58, DMRTA1, DNAH11, DNAJA3, DNAJB1, DNAJC1, DNAJC27, DNAJC7, DNAL4, DNASE1, DNASE2, DNMT3A, DRD4, DSC1, DTNB, DTNBP1, DUSP4, DUSP8, DYNLRB2, EBF1, ECM1, EDEM1, EFR3B, EGR2, EIF2S1, EIF3H, EIF3L, EIF4A3, ELK3, ELL, EMB, EMID1, ENDOV, ENGASE, ENPP7, ENTHD1, EOMES, EP300, EPB41L2, EPB41L5, EPS8L2, ERGIC2, ERH, ERLIN2, ERVW-1, ESR1, ETHE1, ETNK2, ETV4, EVI2A, EVI2B, EWSR1, EXD2, EXO1, EZH1, FAM114A1, FAM133B, FAM174B, FAM177A1, FAM227A, FAM91A1, FARSA, FBLN1, FBXL7, FBXO16, FBXO31, FBXO32, FBXO5, FBXW9, FCGR1A, FER1L6, FERMT1, FES, FGD6, FGF10, FGFR2, FH, FIS1, FKBP10, FKBP8, FLACC1, FMOD, FOXA1, FOXC2, FOXL1, FTO, FURIN, FZD1, FZD7, G6PC1, GAA, GADD45GIP1, GALNT16, GALR3, GAN, GAREM1, GAS2L1, GATA3, GATAD1, GATAD2A, GATD1, GBP4, GCAT, GCDH, GCSH, GDAP1, GDAP2, GDF1, GDF15, GDPGP1, GET3, GGA1, GHDC, GINM1, GIPC1, GLI2, GLIS2, GMIP, GOLGA5, GOLPH3L, GOLT1A, GON7, GOSR1, GPBP1, GPCPD1, GPHN, GPHRA, GPR25, GPR37L1, GPX6, GRAP2, GSC, GSK3A, GSK3B, GTPBP1, GTSE1, GUCY2C, H1-0, H2AC18, H2AC19, H2AC20, H2AC21, H2AC4, H2AJ, H2BC11, H2BC18, H2BC21, H2BC5, H3C12, H3C13, H3C14, H3C15, H3C2, H4C14, H4C15, H4C16, HABP2, HAL, HAPLN4, HAUS8, HCN1, HCRT, HDDC3, HELQ, HIPK1, HJV, HMBOX1, HMOX2, HNF4G, HOMER3, HOOK2, HORMAD1, HORMAD2, HPSE, HRAS, HS2ST1, HSCB, HSD17B1, HSPA13, HSPB9, HTR1F, HYCC2, IBTK, IER2, IER3IP1, IFI30, IFITM1, IFITM10, IFITM2, IFITM3, IFNA1, IFNA5, IFNA6, IFNA8, IFNE, IFT22, IFT38, IGF2, IGFBP2, IGFBP4, IGFBP5, IGFN1, IL12RB1, IL27RA, IL5RA, IL6ST, INAVA, INHBB, INS, INS-IGF2, INSL3, INTS9, IPO9, IQCN, IQGAP1, IRF7, IRGC, IRGQ, IRX3, IRX4, IRX5, ISL1, ISYNA1, ITGA10, ITGA2, ITGA2B, ITPK1, ITPR1, ITSN2, JAK3, JARID2, JMJD1C, JOSD1, JPH3, JUNB, JUND, JUP, KATNA1, KCNH4, KCNJ4, KCNN4, KCTD1, KCTD17, KDELR3, KIAA0930, KIAA1217, KIF13B, KIF14, KIF15, KIF21B, KIF9, KISS1, KLF1, KLF14, KLF3, KLHDC10, KLHDC4, KLHL14, KLHL18, KLHL38, KLHL42, KLHL5, KLHL9, KMO, KREMEN1, KRIT1, KRT17, KRT34, KRT36, KRT37, KRT39, KRTAP5-1, KRTAP5-2, KRTAP5-4, KRTAP5-5, KRTAP5-6, KXD1, L3MBTL2, L3MBTL3, LAD1, LAMA2, LATS1, LAX1, LEPROTL1, LGALS1, LGALS2, LGMN, LGR6, LIAS, LIN54, LIX1L, LMNTD2, LMO4, LMOD1, LOXHD1, LPAR2, LPCAT1, LRATD2, LRRC25, LRRC56, LRRC8B, LRRD1, LRRN1, LRRN4, LRWD1, LSM4, LSP1, LTA4H, LTF, LYL1, LYPD3, LYPD5, LYSET, LZTFL1, MAFF, MAGI1, MAGI3, MAN1A2, MAN2A2, MAN2B1, MANSC4, MAP1LC3B, MAP1LC3B2, MAP1LC3C, MAP3K1, MARCHF4, MAST1, MAST3, MAU2, MBIP, MCHR1, MCL1, MCM8, MED30, MEF2B, MEI1, MEP1B, MESP1, MESP2, MEST, METAP2, MGAT3, MGRN1, MICALL1, MIEF1, MIER3, MINDY1, MIPOL1, MKLN1, MLLT10, MLX, MMP2, MN1, MOAP1, MOB2, MPP4, MPV17L2, MRI1, MRPL23, MRPL36, MRPL42, MRPS18B, MRPS18C, MRPS21, MRPS30, MRPS35, MRTFA, MTAP, MTERF1, MTHFD1L, MTHFSD, MTMR11, MTREX, MUC2, MUC5AC, MUC5B, MUCL3, MVD, MYC, MYL10, MYL3, MYLIP, NACC1, NAGLU, NAGS, NANOS3, NAV1, NBEAL2, NBPF10, NBR1, NCAN, NCOA1, NDUFA13, NDUFA6, NDUFB1, NDUFB3, NDUFB9, NDUFS6, NEBL, NEFH, NEK10, NF1, NF2, NFAM1, NFIX, NFKBIA, NGRN, NHLRC2, NIF3L1, NIPSNAP1, NKD2, NKIRAS2, NKX2-1, NKX2-8, NLRC3, NLRP6, NMRAL1, NNT, NOL12, NOP58, NPTXR, NR2C1, NR2C2AP, NRAS, NRBF2, NRIP1, NSMCE2, NSMCE4A, NSRP1, NTAQ1, NTN4, NUDT17, NUP43, OBSL1, ODAD4, OLFML3, OMG, OPN3, OPTC, OR2C1, OR2J2, ORAI2, ORC2, OTUB2, OTUD7B, PALM3, PAM16, PAPPA, PARP8, PAX9, PBX4, PCMT1, PCNA, PDE4C, PDE4DIP, PDGFB, PDXP, PDZK1, PEG10, PEX1, PEX11B, PGGHG, PGM2, PGPEP1, PHF5A, PHLDA3, PHLDB3, PHRF1, PHTF1, PI15, PIAS3, PICK1, PIDD1, PIGH, PIK3R2, PINLYP, PIP4K2A, PITPNB, PKD1L2, PKDREJ, PKN1, PKN2, PKP1, PKP3, PLA2G6, PLAC8, PLAUR, PLBD1, PLCD4, PLD5, PLEK2, PLEKHA1, PLEKHA6, PLEKHH1, PLEKHH3, PLEKHO1, PLEKHS1, PLOD2, PLOD3, PLPBP, PMM1, PNKD, PNPLA2, PNRC2, PODNL1, PODXL, POLR1G, POLR2F, POLR2J3, POLR2L, POLR3C, POLR3GL, POLR3H, POMC, PON2, POU1F1, POU5F1B, PPARA, PPFIBP1, PPIF, PPIL3, PPIL4, PPP1R10, PPP1R15B, PPP1R9A, PRC1, PRDX2, PRELP, PRICKLE2, PRKACA, PRKRIP1, PRORP, PRPF3, PRR3, PRR33, PRSS50, PRUNE1, PSG4, PSG5, PSMC3IP, PSMD13, PSMD6, PSME3, PSORS1C2, PTDSS2, PTGER1, PTGES3L, PTGES3L-AARSD1, PTGFRN, PTH1R, PTHLH, PTMA, PTPN22, PTPN23, PTPN4, PTPN7, PTRHD1, PTTG2, QTGAL, RAB11FIP4, RAB3A, RAB5C, RAD21, RAD23A, RAD51B, RAET1E, RAET1G, RAET1L, RALB, RAMP2, RANGAP1, RAPGEF5, RASA4, RASL10A, RASSF7, RBM19, RBM48, RBM8A, RBMXL1, RBPMS, RBX1, RCCD1, RDH11, RDH12, REEP3, REN, REP15, RETREG1, RETREG2, RETREG3, REX1BD, RFC1, RFX1, RFXANK, RGS7, RHBDD3, RHOBTB2, RIBC2, RIC8A, RIN3, RLN3, RMND1, RNASEH2A, RND2, RNF115, RNF125, RNF135, RNF138, RNF139, RNF145, RNF213, RNH1, RNPEP, RPGRIP1L, RPL18A, RPL27, RPL28, RPL3, RPL37A, RPL9, RPLP2, RPRD2, RPS19BP1, RPS23, RPS24, RSBN1, RTBDN, RTKN2, RUFY4, RUNDC1, SACK1A, SACK1F, SAMD1, SAMD12, SAMD3, SAMSN1, SARAF, SCAND3, SCARA5, SCGB1C1, SCT, SDCCAG8, SEC14L2, SEC22B, SEC31A, SEMA4B, SEPTIN3, SERINC5, SETBP1, SETD2, SETD9, SETMAR, SF3B4, SFMBT2, SFTPA2, SGCE, SGSH, SGSM3, SH2B2, SH3BP1, SHISA4, SHISA5, SHISA8, SHLD1, SIGIRR, SIKE1, SIRAL2, SIRT1, SIRT3, SKIDA1, SLC12A7, SLC16A8, SLC24A4, SLC25A13, SLC25A17, SLC25A21, SLC25A22, SLC25A24, SLC25A42, SLC26A11, SLC30A8, SLC35E4, SLC38A10, SLC39A9, SLC4A7, SLC50A1, SLC5A5, SLC6A18, SLC6A19, SLC6A2, SLC6A3, SLCO3A1, SLX4, SMC1B, SMCO2, SMDT1, SMG9, SMOC1, SNAI3, SNRPE, SNRPF, SNTN, SNU13, SOX10, SOX13, SP4, SP8, SPAG6, SPRING1, SPSB3, SREBF2, SRL, SRRM5, SS18, SSBP2, SSBP4, SSMEM1, ST13, STAT3, STAT5A, STAT5B, STEAP2, STK38L, STRADB, STX10, SUGP1, SUGP2, SUMF1, SUMO1, SUMO2, SUMO4, SUN2, SUPT5H, SUZ12, SV2A, SV2B, SYCE2, SYNE1, SYNGR1, SYNPR, SYT6, SYT8, TAB1, TAB2, TACC2, TALDO1, TAOK1, TARS2, TATDN1, TBC1D1, TBC1D16, TBC1D24, TBC1D31, TBX3, TCF7L2, TEF, TEFM, TENT5A, TENT5C, TERT, TEX101, TFAP4, TFPI2, TH, THAP9, THOC5, THOC7, TIGD7, TIMM17A, TLR1, TLR10, TLR6, TM6SF2, TMBIM1, TMC8, TMEM106A, TMEM156, TMEM161A, TMEM167A, TMEM177, TMEM183A, TMEM184B, TMEM185B, TMEM200A, TMEM209, TMEM229B, TMEM237, TMEM244, TMEM254, TMEM59L, TMEM65, TMEM70, TMEM80, TMEM9, TMEM98, TMIE, TNC, TNFRSF13C, TNNI1, TNNI2, TNNT2, TNNT3, TNP1, TNPO2, TNRC6B, TNS1, TOB2, TOLLIP, TOMM22, TPBG, TRAK2, TRAP1, TRAPPC8, TREX1, TRIB1, TRIM27, TRIM32, TRIM33, TRIM39, TRIM45, TRIOBP, TRIP11, TRIP13, TRIR, TRMT1, TRMT6, TRMU, TRPM5, TRPS1, TSPAN32, TSPAN4, TSSC4, TSSK6, TTC1, TTC28, TTC38, TTF2, TTK, TUBG1, TUBG2, TXNIP, TYW2, UBA52, UBALD1, UBD, UBE2W, UBLCP1, UBR7, UFSP1, UNC45A, UPF1, UPK3A, USP25, USP44, UST, VASN, VAT1, VAV3, VCAN, VEZT, VGLL3, VPS25, VPS33B, VPS45, VTCN1, VTI1A, VTI1B, WASHC5, WBP11, WBP2NL, WDR19, WDR3, WDR64, WDR83, WDR83OS, WEE1, WNK4, WNT7B, XBP1, XPNPEP3, XRCC1, XRCC4, XRCC6, YJEFN3, YJU2B, ZBED6, ZBTB2, ZBTB35, ZC3H11A, ZC3H12D, ZC3H7B, ZC3HC1, ZCCHC14, ZCCHC24, ZCCHC9, ZCWPW1, ZDHHC11, ZFAND2B, ZFHX4, ZFP36L1, ZFP57, ZFYVE26, ZHX1, ZHX2, ZMIZ1, ZNF101, ZNF14, ZNF155, ZNF165, ZNF180, ZNF20, ZNF207, ZNF213, ZNF221, ZNF222, ZNF223, ZNF224, ZNF225, ZNF226, ZNF229, ZNF230, ZNF233, ZNF235, ZNF253, ZNF284, ZNF311, ZNF365, ZNF404, ZNF428, ZNF429, ZNF45, ZNF490, ZNF500, ZNF575, ZNF576, ZNF622, ZNF625, ZNF682, ZNF703, ZNF710, ZNF75A, ZNF774, ZNF791, ZNF799, ZNF878, ZNF90, ZNRF3, ZSCAN12, ZSCAN23, ZSCAN30, ZSWIM4
Column: EMS84721-supplement-Supplementary_Table_9.xlsx-PAI_pp0_01-ERALL-PRm1-gene
Caption: 7, ten via promoter variants (Supplementary Table 8), and 180 via distal regulatory variants (**Supplementary Table 9**)

Genes (215): ABHD8, ACADS, ACAT1, ACTBL2, ADCY9, AKAP12, AKTIP, ALK, ALKBH8, ANKLE1, ANKS3, ANO8, ARL8A, ATM, B3GNT3, BABAM1, BICDL1, BRCA2, BRD9, BST2, C11orf65, C12orf43, C19orf12, CABP1, CASZ1, CCDC170, CCNE1, CDH2, CDIP1, CENPS-CORT, CEP72, CHD9, CHST9, CIROZ, CLDN9, CLIP4, CLPTM1L, COLGALT1, COQ5, CORO7, CORO7-PAM16, CORT, COX6A1, CPAMD8, CREBBP, CSRP1, CUL5, CWF19L2, DCPH1, DDA1, DDX10, DFFA, DIS3, DNAJA3, DNASE1, DYNLL1, E4F1, ELF3, ELMOD1, EPB41L5, ESR1, EXPH5, FBXO2, FBXO5, FOSL2, FRY, FTO, GAPT, GATC, GCN1, GLI2, GLIS2, GLYR1, GPR37L1, GTPBP3, H2AC4, H3C2, HAUS8, HMOX2, HNF1A, IFT38, INHBB, IRX3, IRX4, IRX5, IRX6, JAK3, KDM5B, KIF1B, KLF5, LGR6, LPCAT1, LPCAT2, LZIC, MAP1S, MASP2, MGRN1, MLEC, MRPL34, MRPL36, MSI1, MTHFD1L, MVB12A, MYCT1, MYO9B, NAV1, NDUFS6, NIBAN3, NKD2, NLRC3, NMNAT1, NMRAL1, NPAT, NR2F6, NWD1, NXNL1, OASL, OCEL1, OR2C1, OSR1, P2RX4, PAM16, PDE4D, PEX14, PGD, PHLDA3, PKP1, PLA2G1B, PLB1, PLEKHF1, PLK2, POGLUT3, POP4, POP5, PPIF, PPIL4, PPL, PPP1CB, PPP1R12B, PTMA, PTPN4, PTPN7, PXN, RAB35, RALB, RDH14, RHOF, RMND1, RNF10, RNPEP, RPGRIP1L, RPL18A, RPLP0, SDC1, SETD9, SFTPA2, SHISA4, SIN3B, SIRT4, SLC12A7, SLC27A1, SLC5A5, SLC6A18, SLC6A19, SLC6A3, SLX4, SMIM7, SPDYA, SPPL3, SRL, SRM, SRSF9, STARD13, SUDS3, SYNE1, SYT2, TARDBP, TBC1D24, TERT, TFAP4, TIGD7, TIMM17A, TMEM177, TMEM185B, TMEM221, TMEM254, TMEM38A, TRAP1, TRIAP1, TRIP13, TRMT61B, TTC32, UBALD1, UBE2T, UBE4B, UBIAD1, UBN1, UNC119B, UQCRFS1, URI1, USE1, USHBP1, VASN, WDR35, WDR43, ZAR1L, ZBTB2, ZCCHC24, ZDHHC11, ZMIZ1, ZNF174, ZNF200, ZNF213, ZNF500, ZNF75A
Column: EMS84721-supplement-Supplementary_Table_9.xlsx-PAI_pp0_01-ERNEG-PRm0-gene
Caption: 7, ten via promoter variants (Supplementary Table 8), and 180 via distal regulatory variants (**Supplementary Table 9**)

Genes (597): AAMP, ABI3BP, ABITRAM, ACADSB, ACTL7A, ACTN1, ADAM15, ADAM29, ADAR, ADCK2, ADGRG7, ADGRV1, AFF4, AGBL4, AKR1A1, ALDH4A1, ANKRD34A, ANKRD35, ANKRD46, ANKRD54, ANKRD55, ANO1, AP1B1, AP5B1, APOBEC3A, APOBEC3B, APOBEC3C, APOBEC3D, APOBEC3F, APOBEC3G, APOBEC3H, APOL2, AQP4, ARG2, ARHGEF35, ARHGEF38, ARHGEF5, ARL2, ARMC3, ARPC2, ARRDC3, ASH1L, ATE1, ATF4, ATP1B3, ATP6V1D, ATPAF1, AZI2, AZIN1, BAIAP2L2, BANF1, BCS1L, BGLAP, BLOC1S3, BMI1, BRMS1, C11orf68, C17orf67, C1QTNF6, C21orf91, C22orf23, C22orf31, C5orf58, CALM1, CALM3, CAPN1, CARD10, CATSPER1, CATSPERB, CBX6, CBX7, CCDC117, CCDC17, CCDC61, CCDC85B, CCDC88C, CCND1, CCNI2, CCS, CD160, CD248, CD83, CDC42EP1, CDC42EP2, CDCA4, CDCA7, CEACAM16, CEP97, CETN3, CFL1, CHD9, CHEK2, CHRNB2, CIRSR, CKM, CKS1B, CLEC2L, CLK2, CMC1, CMSS1, CNIH2, CNOT9, COIL, COL8A1, COMMD3, COMMD3-BMI1, COX11, CPOX, CRISPLD1, CSNK1E, CST6, CTSW, CXCR1, CXXC4, CYBRD1, CYP4X1, DACT3, DAP3, DCAF17, DCAF5, DCST1, DCST2, DDX17, DGLUCY, DHX29, DKK2, DLX1, DLX2, DMBX1, DMC1, DMPK, DMWD, DNAJC1, DNAL4, DPF2, DPM3, DRAP1, DTNBP1, DYNC1I2, ECT2, EFCAB14, EFEMP2, EFNA1, EFNA3, EFNA4, EHBP1L1, EHD1, EIF1AD, EIF2S1, EIF3D, EIF3L, ELP1, EMC1, EMID1, EML2, ENTHD1, ENTREP3, EOMES, EPHA1, ERCC1, ERCC2, ERH, ESRRG, EWSR1, EXD2, EXOC3L2, FAAH, FADD, FAM24A, FAM89B, FASTKD1, FAU, FBLN5, FBXO43, FBXO46, FBXW11, FDPS, FGF10, FGF19, FGF3, FGFR2, FIBP, FILIP1L, FLAD1, FMC1-LUC7L2, FNDC3B, FOSB, FOSL1, FOXA3, FOXI1, FOXL2, FOXL2NB, FRMD8, FSTL4, GAL3ST3, GALNT16, GALR3, GAS2L1, GBA1, GCAT, GDAP1, GDF9, GEMIN7, GFOD1, GGA1, GHSR, GIPR, GK5, GLRA3, GOLPH3, GORASP2, GPATCH2, GPBP1, GPBP1L1, GPD1L, GPHN, GPHRA, GPR4, GPR68, GRHL2, GSDMC, GSTCD, GTPBP1, H1-0, HAT1, HCN1, HCN3, HIF3A, HIPK2, HJV, HLF, HMX2, HMX3, HNF4G, HORMAD2, HS2ST1, HSCB, HSPA13, HSPA4, IFFO2, IGFBP2, IGFBP5, IGFL1, IGFL2, IGFL3, IGFL4, IGHMBP2, IKZF5, IL13, IL4, IL6ST, INSYN2B, INTS12, IPO13, IRF2BP1, ITGA10, ITGA6, JARID2, JOSD1, KAT5, KCNIP1, KCNJ4, KCNK7, KCNMB1, KCTD1, KCTD17, KDELR3, KDM2A, KDM7A, KIF3A, KLC2, KLC3, KLF10, KLF4, KLHDC7A, KLHL27, KLRG2, KMT5B, KREMEN1, KRTCAP2, LCP2, LENEP, LGALS1, LGALS2, LIX1L, LMO4, LMTK3, LNP1, LRATD2, LRP12, LRRC41, LRRC8B, LTAP1, LTBP3, LTO1, LURAP1, LYPLAL1, MAFF, MAJIN, MAP1LC3B2, MAP3K1, MAP3K11, MAP3K20, MARCHF4, MARK4, MAST2, MBLAC2, MBTD1, MCUR1, MED13L, METAP1D, METTL8, MICALL1, MIEF1, MIER3, MKNK1, MKRN1, MLLT10, MMACHC, MMD, MN1, MOB3C, MRGPRD, MRGPRF, MRPL21, MRPL49, MRPS22, MRPS30, MRPS33, MRTO4, MSTO1, MTERF3, MTMR12, MTREX, MTX1, MUC1, MUS81, MUTYH, MYC, MYEOV, MYO3B, MYPOP, NANOS2, NBPF10, NCALD, NCEH1, NEBL, NEFH, NEK10, NF2, NFKBIZ, NIPSNAP1, NIT2, NKPD1, NOBOX, NOL12, NOL7, NPM1, NPNT, NPR3, NPTXR, NRIP1, NSMCE4A, NSUN4, NUDT17, OPA3, OR2A1, OR2A2, OR2A5, OR2A7, OR5H14, OVOL1, PACS1, PANK3, PARP12, PAX7, PBXIP1, PCNP, PCNX3, PCTP, PDE4DIP, PDGFB, PDK1, PDLIM4, PDXP, PDZK1, PEX11B, PGLYRP1, PHACTR1, PIAS2, PIAS3, PICK1, PIK3R3, PIP4K2A, PITPNB, PKLR, PKN2, PLA2G6, PLCD4, PLD1, PLEK2, PLEKHH1, PMVK, PNKD, POLA2, POLR1G, POLR2F, POLR3C, POLR3G, POLR3GL, POMGNT1, POU5F1B, PPA2, PPM1N, PPP1R13L, PPP1R37, PPP4R3A, PPP5C, PSMD12, PSTK, PTDSS1, PXYLP1, PYGO2, QPCTL, RAB19, RAB1B, RAD23B, RAD51B, RAD54L, RANBP17, RANBP9, RAPGEF4, RASA2, RASL10A, RBM14, RBM19, RBM8A, RBMXL1, RDH11, RELA, RHBDD3, RHBG, RIN1, RIT1, RNASEH2C, RNF115, RNF139, RNF182, RNF7, RPL3, RPL37A, RPS6KA5, RRM2B, RSPH6A, RTN2, RUSC1, S100A16, S100A2, S100A7, S100A7A, SAC3D1, SAMSN1, SART1, SCAMP3, SCRN3, SCYL1, SEC22B, SENP7, SEPTIN8, SETBP1, SETD9, SF1, SF3B2, SH3BP1, SHC1, SHE, SHROOM1, SIPA1, SIRT5, SIX5, SKIDA1, SLC14A2, SLC16A8, SLC22A5, SLC25A12, SLC25A36, SLC25A45, SLC29A2, SLC37A3, SLC39A9, SLC4A7, SLC50A1, SMARCC1, SMOC1, SNRPD2, SNX32, SOWAHA, SOX10, SP3, SP5, SP9, SPAG1, SPAG6, SPATA17, SPDL1, SPRING1, SPSB4, SS18, SSBP1, STT3B, STXBP4, SUB1, SUN2, SYMPK, SYNGR1, SYVN1, TACC2, TAF4B, TARS1, TAS1R2, TBC1D23, TBC1D7, TBX3, TBXAS1, TC2N, TCAF1, TDRD10, TESMIN, TET2, TEX38, TFDP2, TFG, TGFBR2, THBS3, THOC5, TIGD3, TLK1, TM7SF2, TMBIM1, TMEM100, TMEM151A, TMEM184B, TMEM198, TMEM212, TMEM45A, TMEM69, TNFSF10, TNP1, TNS1, TOE1, TOM1L1, TOMM22, TOMM70, TOP2B, TOP6BL, TOX3, TPCN2, TPK1, TRAPPC6A, TRIM46, TRIOBP, TSPAN1, TTC28, TXNIP, UBAP2L, UBE2Q1, UBR4, UQCRH, UQCRQ, USP13, USP25, UTP18, VASP, VDAC1, VTI1B, WNT6, XBP1, XRN1, YIF1A, YWHAZ, YY1AP1, ZBTB38, ZBTB7B, ZCCHC10, ZFAND2B, ZFP36L1, ZFPM2, ZFR, ZFYVE26, ZNF225, ZNF229, ZNF235, ZNF296, ZNF706, ZNHIT2, ZNRD2, ZNRF3
Column: EMS84721-supplement-Supplementary_Table_9.xlsx-PAI_pp0_01-ERPOS-PRm1-gene
Caption: 7, ten via promoter variants (Supplementary Table 8), and 180 via distal regulatory variants (**Supplementary Table 9**)

Genes (550): ABHD8, ACOT12, ADAM15, ADAMTS9, ADCY9, AFF4, AKR1A1, AKTIP, ALS2CL, ANKLE1, ANKRD34A, ANKRD35, ANKRD55, ANO8, ANXA13, AP1B1, AP5B1, APH1A, APOBEC3A, APOBEC3B, APOBEC3D, APOBEC3F, AQP4, ARHGAP18, ARHGEF38, ARL8B, ARMC3, ARPC2, ARRDC3, ASB4, ASCL5, ATAD2, ATE1, ATF7IP, ATP1B3, ATP6V0A1, ATP6V1D, ATXN1, ATXN10, ATXN7, AZI2, AZIN1, BABAM1, BAG4, BANF1, BHLHE40, BICDL1, BMI1, BOLA1, BRCA1, BRD9, BRMS1, C11orf68, C16orf95, C21orf91, C22orf31, C8orf76, CACNA1S, CALR, CAPN1, CAPNS2, CASD1, CASP8, CATSPERT, CAVIN1, CCDC117, CCDC17, CCDC170, CCDC200, CCDC40, CCDC85B, CCDC88C, CCDC91, CCND1, CCR1, CCR10, CD151, CD160, CDC42EP1, CDC42EP2, CDCA7, CDHR5, CDKN2A, CDKN2B, CDYL2, CEND1, CEP170, CFL1, CFLAR, CHD2, CHD9, CHEK2, CHML, CLK1, CLK2, CLPTM1L, CMC1, CNOT9, CNTNAP1, COL26A1, COMMD3, COX6A1, CPA4, CPD, CRACR2B, CREBBP, CRISPLD1, CRLF1, CRLF3, CRLS1, CSNK1E, CSRP1, CST6, CTSD, CTSW, CUX1, CXCR6, DCAF5, DCPH1, DDA1, DDX17, DLX1, DLX2, DNAJC1, DPM3, DRAP1, DRD4, DUSP4, DUSP8, DYNC1I2, DYNLL1, DYNLRB2, EBF1, ECT2, EDEM1, EFNA1, EFNA3, EFNA4, EHBP1L1, EIF1AD, EIF2S1, EIF4A3, ELK3, ELL, ELP1, EML2, ENDOV, EOMES, EPS8L2, ERCC1, ERH, ERLIN2, ESR1, ETHE1, ETNK2, EWSR1, EZH1, FADD, FAM89B, FAM91A1, FARSA, FAU, FBXO16, FBXO31, FBXO32, FCGR1A, FDPS, FGF10, FGF19, FGFR2, FH, FIBP, FKBP8, FLACC1, FOSL1, FOXC2, FOXI1, FOXL1, FRY, FTO, GAA, GAL3ST3, GAREM1, GATA3, GATAD1, GATAD2A, GATC, GATD1, GCAT, GCDH, GCN1, GGA1, GHSR, GIPR, GLI2, GLIS2, GOLGA5, GOLT1A, GOSR1, GPBP1L1, GPCPD1, GPHN, GPR68, GRHL2, GSK3A, GTPBP3, H1-0, H2AC20, H2AC21, H2AC4, H2BC21, H3C2, H4C14, H4C15, HAT1, HAUS8, HCN1, HCRT, HDDC3, HIPK1, HJV, HNF4G, HRAS, HS2ST1, HSCB, HSPA13, HSPA4, HYCC2, IFITM10, IGFBP2, IGFBP5, IGHMBP2, IL6ST, INHBB, INSYN2B, IPO9, IRF2BP1, IRGQ, IRX3, IRX5, ISYNA1, ITGA10, ITGA6, JARID2, KAT5, KCNH4, KCNN4, KCTD1, KDM2A, KIF14, KISS1, KLF1, KLF10, KLF4, KLF5, KLHDC4, KLHDC7A, KMO, KMT5B, KREMEN1, KRTAP5-6, KRTCAP2, L3MBTL3, LAD1, LGALS1, LGMN, LGR6, LIX1L, LMNTD2, LMO4, LPCAT1, LRATD2, LRRC41, LRRC56, LSP1, LTAP1, LTBP3, LTO1, LURAP1, LYPD3, LYPD5, MAFF, MAN1A2, MAP3K1, MAP3K11, MAP3K20, MARCHF4, MAST2, MBIP, METAP1D, METAP2, MKLN1, MKRN1, MLX, MPP4, MRPL23, MRPL34, MRPL49, MRPS18C, MRPS30, MRTFA, MSI1, MSTO1, MTAP, MTHFSD, MTMR11, MTX1, MUC1, MUC2, MUC5AC, MUC5B, MUS81, MUTYH, MYC, MYEOV, MYO9B, NAGLU, NBEAL2, NBR1, NDUFB3, NDUFB9, NEFH, NFIX, NIF3L1, NKD2, NPM1, NPNT, NPTXR, NR2F6, NRIP1, NSUN4, NTAQ1, NTN4, NUDT17, OCEL1, OPN3, ORC2, OSR1, OTUD7B, PACS1, PAPPA, PAX9, PCNA, PCNX3, PDE4DIP, PDGFB, PDK1, PDZK1, PEX11B, PHLDA3, PHLDB3, PIAS3, PIDD1, PIK3R3, PIP4K2A, PKLR, PKP1, PLA2G1B, PLA2G6, PLAUR, PLCD4, PLEK2, PLEKHA6, PLEKHH3, PLEKHO1, PNKD, POLR1G, POLR3C, POLR3GL, POMGNT1, POU5F1B, PPA2, PPIL3, PPM1N, PPP1R13L, PPP1R9A, PPP4R3A, PRC1, PRICKLE2, PRKRIP1, PRR33, PSMC3IP, PSMD6, PTGES3L, PTGES3L-AARSD1, PTH1R, PTHLH, PTPN4, PXN, QPCTL, RAB1B, RAB35, RAD23A, RAD23B, RAD51B, RAD54L, RALB, RASA2, RASA4, RASSF7, RBM8A, RCCD1, RELA, REN, RETREG3, REX1BD, RHBDD3, RHOF, RIN1, RIN3, RMND1, RNASEH2C, RND2, RNF115, RNF138, RNF139, RNF7, RPL3, RPL37A, RPLP0, RPLP2, RSBN1, RTN2, RUSC1, SAC3D1, SAMSN1, SART1, SCAMP3, SCT, SCYL1, SETBP1, SF3B2, SGCE, SH2B2, SH3BP1, SHLD1, SIRT4, SIX5, SLC25A12, SLC25A22, SLC25A45, SLC27A1, SLC37A3, SLC39A9, SLC4A7, SLC50A1, SLC6A18, SLC6A2, SLC6A3, SMG9, SNRPD2, SNRPE, SOX13, SPAG6, SRL, SRRM5, SRSF9, SSBP2, STAT5B, STK38L, STRADB, SUB1, SUMF1, SYCE2, SYNE1, SYT8, TACC2, TATDN1, TBC1D16, TBX3, TCF7L2, TENT5A, TENT5C, TERT, TFAP4, TH, THBS3, THOC7, TMBIM1, TMEM106A, TMEM184B, TMEM185B, TMEM237, TMEM254, TMEM65, TMEM69, TMEM80, TNFRSF13C, TNFSF10, TNNI1, TNNI2, TNRC6B, TNS1, TOE1, TOX3, TPCN2, TRAPPC8, TRIAP1, TRIM45, TRIM46, TRIOBP, TRIP13, TRMT1, TRPS1, TSPAN1, TTF2, TUBG1, TUBG2, TXNIP, UBA52, UBAP2L, UBE2Q1, UNC45A, UPF1, UQCRH, USHBP1, USP25, VASP, VAT1, VEZT, VPS25, VPS33B, VPS45, VTCN1, WNT7B, XBP1, XRCC1, YIF1A, YWHAZ, ZBTB2, ZBTB38, ZBTB7B, ZC3H11A, ZCCHC24, ZCCHC9, ZFP36L1, ZFYVE26, ZHX1, ZMIZ1, ZNF222, ZNF230, ZNF284, ZNF404, ZNF500, ZNF575, ZNF703, ZNF706, ZNRD2, ZNRF3, ZSCAN30
Column: EMS84721-supplement-Supplementary_Table_9.xlsx-PAI_pp0_1-COMB-mX-gene
Caption: 7, ten via promoter variants (Supplementary Table 8), and 180 via distal regulatory variants (**Supplementary Table 9**)

Genes (356): ACOT12, ADAMTS9, ADCY9, ALS2CL, ANKRD34A, ANKRD35, ANXA13, APH1A, APOBEC3A, APOBEC3B, APOBEC3D, APOBEC3F, AQP4, ARHGAP18, ARL8B, ARPC2, ASB4, ASCL5, ATAD2, ATE1, ATF7IP, ATP6V0A1, ATXN1, ATXN10, ATXN7, BAG4, BHLHE40, BMI1, BOLA1, BRCA1, BRD9, C16orf95, C21orf91, C22orf31, C8orf76, CACNA1S, CALR, CAPNS2, CASD1, CASP8, CATSPERT, CAVIN1, CCDC117, CCDC170, CCDC200, CCDC40, CCDC91, CCR1, CCR10, CD151, CD160, CDC42EP1, CDHR5, CDKN2A, CDKN2B, CDYL2, CEND1, CEP170, CFLAR, CHD2, CHEK2, CHML, CLK1, CLPTM1L, CNTNAP1, COL26A1, CPA4, CPD, CRACR2B, CREBBP, CRISPLD1, CRLF1, CRLF3, CRLS1, CSNK1E, CSRP1, CTSD, CUX1, CXCR6, DCAF5, DCPH1, DDX17, DNAJC1, DRD4, DUSP4, DUSP8, DYNLRB2, EBF1, EDEM1, EIF4A3, ELK3, ELL, ENDOV, EPS8L2, ERH, ERLIN2, ESR1, ETHE1, ETNK2, EWSR1, EZH1, FAM91A1, FARSA, FBXO16, FBXO31, FBXO32, FCGR1A, FGF10, FGFR2, FH, FKBP8, FLACC1, FOXC2, FOXL1, GAA, GAREM1, GATA3, GATAD1, GATAD2A, GATD1, GCAT, GCDH, GGA1, GLI2, GLIS2, GOLGA5, GOLT1A, GOSR1, GPCPD1, GSK3A, H1-0, H2AC20, H2AC21, H2AC4, H2BC21, H3C2, H4C14, H4C15, HCN1, HCRT, HDDC3, HIPK1, HJV, HRAS, HSCB, HSPA13, HYCC2, IFITM10, IGFBP2, IGFBP5, IL6ST, INHBB, IPO9, IRGQ, IRX3, IRX5, ISYNA1, ITGA10, KCNH4, KCNN4, KCTD1, KIF14, KISS1, KLF1, KLHDC4, KMO, KREMEN1, KRTAP5-6, L3MBTL3, LAD1, LGALS1, LGMN, LGR6, LIX1L, LMNTD2, LMO4, LPCAT1, LRATD2, LRRC56, LSP1, LYPD3, LYPD5, MAFF, MAN1A2, MAP3K1, MBIP, METAP2, MKLN1, MLX, MPP4, MRPL23, MRPS18C, MRTFA, MTAP, MTHFSD, MTMR11, MUC2, MUC5AC, MUC5B, MYC, NAGLU, NBEAL2, NBR1, NDUFB3, NDUFB9, NFIX, NIF3L1, NKD2, NPTXR, NRIP1, NTAQ1, NTN4, NUDT17, OPN3, ORC2, OTUD7B, PAPPA, PAX9, PCNA, PDE4DIP, PDZK1, PEX11B, PHLDA3, PHLDB3, PIAS3, PIDD1, PIP4K2A, PKP1, PLA2G6, PLAUR, PLEKHA6, PLEKHH3, PLEKHO1, POLR3C, POLR3GL, POU5F1B, PPIL3, PPP1R9A, PRC1, PRICKLE2, PRKRIP1, PRR33, PSMC3IP, PSMD6, PTGES3L, PTGES3L-AARSD1, PTH1R, PTHLH, PTPN4, RAD23A, RALB, RASA4, RASSF7, RBM8A, RCCD1, REN, RETREG3, REX1BD, RHBDD3, RIN3, RMND1, RND2, RNF115, RNF138, RNF139, RPL3, RPL37A, RPLP2, RSBN1, SCT, SETBP1, SGCE, SH2B2, SH3BP1, SHLD1, SLC25A22, SLC39A9, SLC6A18, SLC6A2, SLC6A3, SMG9, SNRPE, SOX13, SPAG6, SRL, SRRM5, SSBP2, STAT5B, STK38L, STRADB, SUMF1, SYCE2, SYNE1, SYT8, TACC2, TATDN1, TBC1D16, TBX3, TCF7L2, TENT5A, TENT5C, TERT, TFAP4, TH, THOC7, TMEM106A, TMEM184B, TMEM185B, TMEM237, TMEM254, TMEM65, TMEM80, TNFRSF13C, TNNI1, TNNI2, TNRC6B, TRAPPC8, TRIM45, TRIOBP, TRIP13, TRMT1, TRPS1, TTF2, TUBG1, TUBG2, TXNIP, UBA52, UNC45A, UPF1, USP25, VAT1, VEZT, VPS25, VPS33B, VPS45, VTCN1, WNT7B, XBP1, XRCC1, ZBTB2, ZC3H11A, ZCCHC24, ZCCHC9, ZFP36L1, ZFYVE26, ZHX1, ZMIZ1, ZNF222, ZNF230, ZNF284, ZNF404, ZNF500, ZNF575, ZNF703, ZNRF3, ZSCAN30
Column: EMS84721-supplement-Supplementary_Table_9.xlsx-PAI_pp0_1-ERALL-PRm1-gene
Caption: 7, ten via promoter variants (Supplementary Table 8), and 180 via distal regulatory variants (**Supplementary Table 9**)

Paper: PMC6974400 (part 3 of 4)
